Paper: PMC9110666
Source: Rummagene, which extracts columns of genes from supplementary tables. Genes are given as human symbols even where the study used another organism, and not in the table's order.

Column: Table_8.xlsx-Mon-Mac_post-AMI_2days-Unnamed_9; Table_8.xlsx-Mon-Mac_post-AMI_3_days-Unnamed_9; Table_3.xlsx-Mon-Mac_post-AMI_2days-pathway_name; Table_3.xlsx-Mon-Mac_post-AMI_3_days-pathway_name
Caption: Up-regulated L-R pairs of Monocytes/Macrophages and Neutrophils base on cell-cell communication analysis  Click here for additional data file
Genes (5): NAMPT MIF SPP1 TNF CRYGC
